Paper: PMC5974374
Gene lists read by software from the paper's tables and supplementary files (Rummagene). Names were converted to human gene symbols, whatever the organism studied; row order is not kept.

Column: 41598_2018_Article_26613.nxml--Genes_overexpressed_in_cluster_1
Caption: low activity we tried to select patients by using a small RNA signature (Table **1**)  List of biomarkers used in the transcriptomic signatureBIRC5LMNB1POLA2DEPDC1MCM2CDK1PTTG1CDC20PLK1KPNA2Genes downregulated in cluster 1AURKARHBDL2DLEU7-AS1TMEM63AIGSF9NEIL1BDKRB2PDZK1IP1ERN2CTSEVSIG2BCL2L15LOC100505633TXNIP
Genes (22): AURKA, BCL2L15, BDKRB2, BIRC5, CDC20, CDK1, CTSE, DEPDC1, ERN2, IGSF9, KPNA2, LMNB1, MCM2, NEIL1, PDZK1IP1, PLK1, POLA2, PTTG1, RHBDL2, TMEM63A, TXNIP, VSIG2
